Source: Rummagene, which extracts columns of genes from supplementary tables. Genes are given as human symbols even where the study used another organism, and not in the table's order.

Genes (16): FGG H1-4 HBA1 HBB HSPE1 ITGB1 LSM2 MIF PRELP PTMA RPS8 S100A11 S100A6 SERPINA1 TAGLN TMSB4X
Column: ott-13-12443.nxml--Gene
Caption: the Open Targets Platform database was used to investigate protein precursors. As shown in **Table 4**  Protein Precursors and Identified Peptides Related to Urogenital NeoplasmIDH1NDUFA7NDUFS5UBA52HIST2H2ACRPL19ITGB1HIST1H1EFGGH2AFJRPS3AAPOA1HBBHBA1P4HBCOL6A1COL6A3COL6A2PGK1STIP1PPIAPRELPMDH1LGALS1S100A6S100A4S100A11BGNPRDX6LUMDCNTMSB4XTAGLNHSPB1CFL1SOD3SERPINA1TMSB10PEA15PTMAMIFTAGLN2CNN1HSPE1HMGN2AHSGGLG1PCNPLSM2RPL6

Genes (50): AHSG APOA1 BGN CFL1 CNN1 COL6A1 COL6A2 COL6A3 DCN FGG GLG1 H1-4 H2AC20 H2AJ HBA1 HBB HMGN2 HSPB1 HSPE1 IDH1 ITGB1 LGALS1 LSM2 LUM MDH1 MIF NDUFA7 NDUFS5 P4HB PCNP PEA15 PGK1 PPIA PRDX6 PRELP PTMA RPL19 RPL6 RPS3A S100A11 S100A4 S100A6 SERPINA1 SOD3 STIP1 TAGLN TAGLN2 TMSB10 TMSB4X UBA52
Column: ott-13-12443.nxml--Protein_Name

Paper: PMC7725083
